Paper: PMC4984662
Gene lists read by software from the paper's tables and supplementary files (Rummagene). Names were converted to human gene symbols, whatever the organism studied; row order is not kept.

Column: JVI.00543-16_zjv999181822sd1.xlsx-HitList-Unnamed_2
Caption: Supplemental material
Genes (358): ABCA10, ABCA13, ABCF3, ACAD8, ACAD9, ACOT9, ACOX1, ACOX2, ACTRT1, ADAMTS6, ADAT2, AFF1, AHNAK, ALKAL1, AMPD1, APCDD1, APOC3, ASAH1, ASB7, ASNS, ATG9A, ATP6V0A2, ATXN1, ATXN2, AUTS2, B3GAT2, B4GALT2, BAG6, BCL9, BTN3A3, C12orf60, C14orf93, C19orf12, C19orf53, C2CD2, C2orf15, CACNB4, CALN1, CCDC191, CCDC3, CCDC70, CCDC74B, CCL4, CCL5, CCM2L, CCNA1, CCND2, CCNG1, CCNL1, CCT6B, CD200R1, CD82, CDC42EP4, CEACAM7, CEBPE, CFC1, CFH, CFI, CHD6, CHST14, CMTM2, COL13A1, COMMD3, CPAMD8, CPNE8, CPSF4, CRB1, CRISPLD1, CST3, CSTF2T, CTC1, CWF19L2, CXCL2, DENND2A, DHX35, DIS3L2, DNHD1, DPH1, DRAM2, DUOXA2, DUT, DUX1, DVL2, E2F3, ECI1, EDAR, EDARADD, ELP4, ENSA, EVA1A, F12, F13B, FAIM2, FAM81A, FAT2, FAU, FBLN7, FBXW7, FKBP2, FLAD1, FLRT1, FOXI2, FRAT2, GAD2, GCNA, GCNT2, GIGYF2, GJB6, GLI2, GNG4, GSTA3, GSTM3, HCST, HEMK2, HERC5, HEXA, HEYL, HINT1, HOXD12, HPDL, HSP90AA1, HSPBAP1, HTATIP2, HTR3C, IDO1, IFFO1, IFNA4, IFNA8, IFNE, IFNG, IGF1, KCNJ16, KCNN3, KCTD15, KCTD2, KIF21A, KLF14, KLHL20, KPNA3, KPNA5, KRT14, KRT2, KRT33B, KRT6B, KRTAP1-1, LALBA, LAMP1, LCOR, LDB3, LHX9, LIG3, LPP, LRCH2, LRFN5, LRMDA, LRP6, LRRC39, LY6H, LYZL1, MAD2L1, MAGEH1, MAN1A1, MEA1, METRN, METTL6, MFAP3, MICAL2, MIS12, MLH3, MLLT3, MOCS2, MPV17, MRS2, MS4A5, MSMO1, MT3, MTHFR, MTREX, MYO10, NAE1, NARS1, NCBP1, NDUFA2, NDUFA3, NDUFA6, NDUFB5, NDUFS5, NELL1, NFIA, NFRKB, NIT1, NKD2, NKX2-2, NLRP4, NMT2, NNMT, NPPA, NQO2, NSF, NTMT2, NUDT15, OGG1, OR10G8, OR10J5, OR11H1, OR2J3, OR4A47, OR4M2, OR51M1, OR52N1, OR5D16, OR5T1, OTULIN, PABPC3, PBRM1, PCK2, PDGFB, PDPN, PDZRN3, PEBP1, PFDN2, PIGQ, PILRB, PIN1, PKD1, PKD1L2, PLA2G15, PLAGL2, PLEK2, PLEKHH3, PLP1, PLPP6, POLDIP2, PRAM1, PRDM7, PREPL, PREX1, PRF1, PROC, PROSER3, PRPF40B, PRRX1, PRSS2, PTMA, PUS10, PUS7L, PZP, RAB11FIP1, RAB11FIP2, RAB33A, RABGGTB, RAE1, RANGAP1, RAPH1, RAPSN, RBM17, RETREG2, RFC2, RHBDD3, RHBDF1, RNF151, RNPEPL1, RTL3, RUSC1, SACK1A, SBNO2, SCGB2A2, SCN4B, SELENOP, SEMA3F, SERP1, SH2B1, SHROOM2, SIAH2, SIN3B, SIX6, SLC14A2, SLC18A1, SLC20A1, SLC22A23, SLC41A2, SLC7A6OS, SLC9B2, SLCO4A1, SLF1, SNCG, SNTB1, SOCS6, SOSTDC1, SOX12, SPATA1, SPOCD1, SPSB2, SRM, SSC4D, STAM, STARD6, STRIP2, STRN3, SULT1B1, SWT1, TARP, TASOR, TEF, TEKT4, TFAP2D, TGM1, THRA, TIMM50, TIMM8B, TLCD3B, TLE1, TMEFF2, TMEM128, TMEM217, TNFSF4, TNXB, TOMM20, TONSL, TRAF2, TRAPPC8, TRIM51, TRPS1, TSC22D4, UBASH3A, UBC, UBE2C, UBE2U, UBL4B, UCHL3, UGT2B28, UNC119, UNC5B, UPRT, UQCRQ, USP36, USP4, VARS1, VAV1, VDAC1, VPS4A, WDR24, WNT7B, WWOX, XDH, YIPF4, ZFAND5, ZNF160, ZNF232, ZNF285, ZNF30, ZNF433, ZNF471, ZNF563, ZNF583, ZNF688, ZNF700, ZNF831
